Paper: PMC4784282
Gene lists read by software from the paper's tables and supplementary files (Rummagene). Names were converted to human gene symbols, whatever the organism studied; row order is not kept.

Column: 12886_2016_Article_202.nxml--Response
Caption: the expression levels of MMPs and TIMPs in cellular extracts from HNPCECs treated with **1**  Comparison with control groupMMP-1BLTMMP-2MMP-3MMP-9MMP-17TIMP-1TIMP-2
Genes (6): MMP3, MMP9, TIMP1, TBXT, MMP17, MMP2
